Paper: PMC10731261
Source: Rummagene, which extracts columns of genes from supplementary tables. Genes are given as human symbols even where the study used another organism, and not in the table's order.

Column: DataSheet2.XLSX-Gene_sets_of_Figure_3-GWAS
Caption: Click here for additional data file
Genes (56): SLC37A4, DCDC2C, HPN, DNAJC5, ANO1, MAPK4, LRP1B, CDKAL1, PSMD1, CFAP161, RGS12, FHIT, ARSB, PLCB1, ARHGAP8, TAFA5, MYT1L, SACS, ACER1, FLI1, PDE10A, CLEC11A, TRPM4, OPCML, CHST11, TENM2, UNC5C, TSNARE1, MYO6, GPC5, SORCS1, OTUB2, CHRM3, FIP1L1, CLUL1, RBFOX1, GJA3, FAM20C, RUFY4, CPVL, CACNA2D3, LAMA2, NFATC1, GABRP, CALCR, CHN2, KCNQ2, SLC13A3, LIPA, GPALPP1, KMO, LMX1A, CD163, MYH9, AFAP1L2, HCAR1

Column: DataSheet2.XLSX-Gene_sets_of_Figure_3-DisGeNET
Caption: Click here for additional data file
Genes (887): CHORDC1, GRB14, EXT1, BEND6, ZBTB16, ZBTB10, BABAM2, CDKAL1, KLF1, ROBO2, TAFA2, BNIPL, ANKRD6, AFF3, FUT8, GAB2, E2F3, ASCC1, RBBP6, CPNE4, SEMA4D, DNM1, SSH2, UNC79, TNRC6C, SLC4A10, CAMKMT, HNF1B, CCDC85A, GNAQ, INO80E, AGAP3, TEX29, SLC2A2, FBXL17, EXOC3L2, STAG1, MAD2L2, PCGF5, SEMA5B, CCND2, TUSC3, BCL11B, ATXN2L, CADM2, PAX6, HAPLN4, FLT3, BAIAP2, RALY, GNGT1, DOCK1, MTNR1B, BRCA1, RMDN1, BNC2, NRG1, GIPC2, PRORP, ABCG2, MGA, RERE, NUP210, KANSL1, SCYL1, DPH6, DLG4, A3GALT2, FOXO3, GRID1, MEX3A, CCDC34, IGLON5, MED27, LRRC53, PSME4, TCEA2, RTN4RL1, PAFAH1B2, DMXL2, NEK4, KMT2A, NUDT3, ETV5, DTNB, BMPR1B, IQCK, COL24A1, ANK3, CCK, L3MBTL3, TTLL11, GALNT16, ADAMTS17, SPATA19, EIF2S2, DCAF7, PDZRN4, RAB11A, ARL8A, RTN4, NFAT5, ERBB4, GTF2I, FRS3, FREM1, XXYLT1, FIGN, ZCCHC7, IFT38, MTIF3, MCC, RPGRIP1L, CRYZL2P-SEC16B, GPR137, SEMA3F, NHSL3, VGLL4, PLCH2, HS6ST3, ADCY3, DAB1, KLF7, MAST2, TEX10, MICOS10, TNIK, SINHCAF, NAV1, PCDH15, MEGF11, MOK, DPP4, LONRF2, COASY, CFAP74, CNNM2, BRINP3, HOXB5, GALNT13, TNRC6B, WWC1, DPF3, ITPK1, TMEFF2, SUN1, PDILT, TMEM219, CSNK1G2, PCSK1, COMT, ZFPM2, HCK, NPC1, MYH15, TGFBRAP1, TRAF3, CSPG5, ADGRA1, ZMYM2, MAST3, POC5, TTLL8, PBRM1, KLF3, RFTN2, KCND3, CADPS2, RREB1, CRTC1, GET4, CPNE7, LINGO1, IGF2BP2, YWHAZ, CELSR2, ACAP2, SGCZ, EEF1AKMT4, GFPT1, PRKAG1, TAOK2, PRKG1, LPIN2, NBEA, NSD1, PHF21A, KCTD13, CSMD1, NUP88, PRUNE1, POLK, TENT5A, SKAP1, KLC1, CDH12, MAML3, RBFOX1, RABGAP1L, PRMT7, UBE2R2, SLC30A8, SEMA6D, TTLL4, GIPR, ECE2, COL25A1, COL4A4, MYO19, COL6A5, EHMT1, EBNA1BP2, BFAR, DENND4A, HERC4, ATAD5, MED23, GBF1, ASIC2, AXIN1, JAKMIP3, SETD5, DYNC1I2, MLIP, IQSEC1, QPCTL, SPOUT1, TMEM52, EPHB1, BTBD9, MEF2D, PRSS35, PPP1CB, FBXO21, ASXL3, DGKG, RBFOX3, FADS1, SLC30A3, AKAP6, SLAIN1, HSD17B12, DYRK1A, NPAS3, SLC16A3, ARAP1, ZNF646, TCF4, ACTR1B, RABEP1, BAZ1B, ADARB1, MICALL1, ZFHX3, ADK, SLC7A6, TPCN1, RCAN2, ACACA, IPO9, PPARG, ROR2, PITPNM2, PKHD1, GCKR, ITIH3, ABTB3, NLGN1, DMD, ART3, RSRC1, CPEB3, TRPS1, PIAS4, WBP1L, RFX3, CLVS1, ZNF169, DOC2A, DDX42, NTNG1, MAP2K1, MSI2, IGHMBP2, RPS10-NUDT3, KCNC1, PLCB1, NRXN2, MFAP3, ZBTB7C, SUFU, CHFR, PARD3B, KLF14, USP37, MAGI2, XIRP2, LUZP1, RPS26, PLCD4, SF3A2, AP3B2, LINGO2, INO80, PPL, FAIM2, KIRREL3, HIVEP3, MRPS22, ARHGAP8, ATP13A2, DNAH14, EVI5, STON1-GTF2A1L, THRA, CACNA1C, RAB27B, MACROD2, CSMD2, CRACR2B, FHIP1B, MASP2, FNBP4, PHF2, TOMM40, KLHL32, NTHL1, LPP, DNAJB4, LMOD1, P2RX4, NCAM1, BBX, ITPR3, SH2B1, NALF1, TFDP2, SLC14A2, SLC25A37, ANKS1A, UBE2W, SYT16, ARG1, KLF16, HIVEP2, COP1, CACNA1B, CADM1, CCDC39, GGNBP2, ARHGAP19, RPH3A, EMC3, ACVR2B, MLN, ZNF101, GRM8, ZDBF2, PDS5B, LEPR, BAG6, DNALI1, HSD17B1, ERBB3, LOXL4, ATG4B, NCOA1, ACBD5, GNAT2, FHL2, GFRAL, IGSF9B, MCTP1, METAP1D, KCNMA1, SLC39A8, ATP2B1, HBEGF, DNAH10, SPARC, ADGRB3, PROX1, TBX15, NECTIN2, SLC10A7, COBLL1, IGF2BP1, TMEM60, RGS17, VSTM2L, CKB, ZCCHC8, ERC2, MPPED2, GRID2, SDCCAG8, POU6F2, TRIP12, ABLIM3, STOML1, PCDH7, FADS2, UBQLN4, RABEP2, BTBD7, PTK2B, MCM6, ELAVL4, ACHE, WNK1, SF3B2, MYO18A, PTPN2, SLC24A5, SWI5, BRSK2, TCF12, PTPRG, GALNT9, RPAIN, ATXN2, KDM6B, PLCL1, PTPRN, MAP3K12, MAST4, GRIA1, REEP3, LRP1B, CAMTA1, HHIP, MAPK1, CDH7, CHID1, KCNK3, DHH, FPGT-TNNI3K, LYRM2, POM121C, BDNF, NEGR1, CACNB2, RASA2, CWC27, CD19, GLRA1, UBAP2, JHY, MITF, PTPRD, GYG1, EFEMP2, LRMDA, CTBP2, HACD2, CFAP251, DDX20, KCNH5, KLHL27, CERT1, PGPEP1L, EIF2AK4, ABHD17C, ASB4, UBXN7, SULF1, GBE1, ZBTB7B, LMTK1, ZMIZ2, PTPN7, TNRC6A, SUPT3H, ZC3H4, LRFN2, COL16A1, SCARB2, MLLT10, G6PC2, ANAPC10, LDB2, EYS, C12orf42, PDXDC1, CMIP, ZSWIM6, ZNF577, SIK3, YEATS4, PDGFC, BAD, PATJ, LHCGR, HIP1, RSU1, MAD2L1BP, RORA, RMC1, AHR, SCN2A, TAF11, ANKS6, EFNA5, PDE1C, RGS12, RAB3GAP1, CLIP1, EHBP1, ITGAX, GAB1, INKA2, ADGRL2, AP1S1, MRAS, CASZ1, GON4L, FIGNL1, ALPK1, SALL4, KNTC1, UBASH3B, DNASE1, PCDH17, PCDH9, NCKAP5, SMG6, NT5C2, PLXNB2, RAPGEF3, RAC1, ELP3, FSTL5, POU6F1, DLG2, OTUD7A, SCN1A, UNC5C, GALNTL6, GSK3B, ADGRG6, AP3B1, ANAPC4, BACE2, TAF4, CNTNAP2, PLEKHA5, RAI1, TRIM47, CRB2, PEPD, CHRNB4, SYT14, TCF7L2, MTA3, KIAA1328, DCP1B, TLE4, HIP1R, CHAF1A, FEZ2, SORBS1, YWHAB, MINK1, DIAPH1, ZPR1, SYN2, TRDN, ANKRD28, AUTS2, ADCY5, CELF1, SNTB2, RNF103-CHMP3, SALL3, MAP3K3, ROPN1L, FTO, SYT3, PRKD1, SLC39A11, AMBRA1, SIGLEC9, SPATA18, PRPH2, GTF2A1L, ZKSCAN5, SUGP1, HIVEP1, INPP4B, ALDH2, REXO1, TAF4B, ZFR2, KDM4C, GRIN3A, BMAL1, BRWD1, ZNF578, ARL14EP, PDE4B, MAD1L1, SEC16B, OPCML, NCK1, SULF2, NAALAD2, MARK4, BLTP3A, ITIH4, DCC, DPYSL5, GPR101, MST1R, DHX36, DSCAM, CSTPP1, CAST, ZNF664, ZNF502, SBK1, AKT3, RALYL, RELN, CDH13, TCF20, OPRM1, VIT, BID, LRP1, CELA2B, DENND1A, PLCG1, ARL15, MTOR, GPR151, ECE1, USP53, TFAP2B, RBMS1, PANK4, AGAP1, APC, TTBK2, RANBP17, ILRUN, UTP4, DDC, ZNF133, PABPC4, AGBL1, FHIT, BCL11A, IGF1R, KCNQ5, BORCS7, TRIM66, AARS1, CACNA1D, CBX5, MACF1, CFAP57, NUP160, MTCH2, CALCR, SSBP3, PRR5-ARHGAP8, SLC35G2, CADPS, LIN7C, BPTF, SP4, R3HCC1L, NRAS, RLF, MFAP2, KIF16B, KSR2, PRRC2C, CHMP3, EBF1, HOXB3, STK24, SETBP1, GLIS3, TFAP2D, AKAP10, HECTD4, RPTOR, HHLA2, KAT6B, DIS3L, PHACTR1, TRIM42, PJA2, SMARCC1, GOLGA3, NBL1, DDAH1, OARD1, PURG, TRPM3, NUDT21, STK35, CPS1, EFR3B, GCK, ZBTB41, PARD3, CACNG3, VPS13C, CTNNA2, ADH1B, VWA2, MC4R, KCTD8, RFLNA, B3GALNT2, UBN1, IL13RA1, JMJD1C, MMS22L, ANKRD26, TUBA4A, AGO3, SNTG2, NTM, ANKS1B, NOTCH4, SSBP2, NCOR1, ASB3, SOX5, TTLL7, NFU1, STX1B, MYO1E, GOLGA2, MADD, ZBTB20, AK5, SNX19, BTD, MAP2K5, NTRK2, NKAIN2, JADE2, NRXN3, TENM2, MAPKBP1, PKDREJ, SPC25, TRAP1, AGBL4, GABRB3, PPFIA3, NID2, LMX1B, SLC25A26, BACH1, GLTP, GPR61, SLC35E2B, SPHKAP, ARPP21, PJA1, SLCO3A1, ZNHIT3, BBS4, UNC13D, STK33, TAPBP, C9orf153, SLC22A3, ITIH1, KCTD19, RAB21, NLRC3, ROBO1, ADAMTS7, NRXN1, MICOS10-NBL1, PRKN, SH2B3, DGKI, JAZF1, TMEM196, ZNF536, OLFM1, SOS2, GALC, GRB10, PRKCE, CCDC92, MAP6D1, LIPC, PAX8, CALN1, VPS11, ZBTB7A, SEMA6C, LCORL, GPN3, KCNQ1, CRTAC1, POM121, SLC7A10, DPYD, ARHGAP15, CRY2, VIRMA, NEK6, TUT7, FBXL18, TRIM65, KCNG3, ADCY9, HMGB1, UCHL5, ALDH1A2, PPP3CA, SNX29, MRPL33, TTC19, CDH22, MRM1, CDYL, SLC6A4, TNNI3K, ARHGEF7, DGKB, KAT8, TCERG1L, BOLL, PIK3C3, KCNJ11, ULK4, PXK, NXPH4, NEO1, TTC12, KCNB2, NBEAL1, RCN1, AS3MT, CCDC171, GNB1, ATP2A1, CRB1, SMCO4, ASCC3, BCL2, CCSER1, OLA1, SGMS1, NREP, KCNH2, ALKBH3, ENO4, RPS6KA5, PTP4A1, SEMA3B, TAL1, SLIT3, NADK, SYPL2, COMMD10, ADAM10, SHTN1, ANKDD1B, ZBTB35, DNAJC11, DOCK3, GLYR1, PTPRN2, FGF2, ELP4, DIAPH3, SP1, TSNARE1, STK39, DYNC2H1, XKR6, FIBCD1, ZWILCH, C17orf58, MEF2C, PGPEP1

Column: DataSheet2.XLSX-Gene_sets_of_Figure_3-Uninformed_SmCCNet
Caption: Click here for additional data file
Genes (147): HMCN2, SEPTIN9, PREP, DOCK4, CFAP95, MGAT5B, CNGB1, CNTN3, IL1RAP, CD83, MYO3B, STAB2, NARS2, SLC6A7, SPNS3, ADAMTS12, KCNAB1, CEP19, NELL1, MPPED1, TNFRSF10D, ZNF516, TEKT5, CD226, CSRP1, LMTK1, NCBP3, NXPH1, EGFLAM, CFAP20DC, DPP6, CA5A, SLC13A3, LDLRAD4, NGFR, GRIK4, IL17A, TFCP2L1, TSPAN18, SIM2, LRRC8D, RCSD1, LHPP, GLDC, LMO1, NPAS3, ADCY5, KCNH7, ONECUT3, MARCHF10, ZNF114, TENM4, RFNG, ERC1, FGFR1, NR1D1, NMRK2, SHLD1, EVC, CAPN5, WNT5B, BAHD1, HPSE2, OPTN, MEGF6, CD22, KMO, MORN5, ABHD12B, JAK3, ACAN, CCDC183, LAMA1, SHD, SYT7, APOBEC3A, CNPY1, GRK5, MRPS22, KCNK1, RAI14, RNF126, ACVR1B, NBEA, MAML3, AKT1, ZBTB46, PREX2, ZNF474, C2CD2, GPR55, SLC15A1, CRTAC1, PRKAR1B, CREB3L2, DIS3L2, RTN4RL1, POLN, PPFIBP1, PTPN5, SSUH2, SRC, ZC3H3, POLR2A, GSTM5, THSD4, DNAAF4, SORCS2, ITGAL, DNAH17, NETO1, PRDM16, ZNF385D, CNTNAP4, MGAT1, MELTF, CACNA1I, TTC39B, OCM, ARHGAP24, SIRAL2, GUCA1A, VAV1, CHD2, AK4, CDCP1, SLC2A6, PLK5, EDIL3, ANGPT2, SH3PXD2B, NAV2, WDR64, SLC17A6, DNAJC5B, HPSE, FMC1-LUC7L2, FLVCR2, PALD1, ABR, POU2F1, MYRF, SLC5A11, ZC3HAV1, CELF2, SMAD9, CHODL

Column: DataSheet2.XLSX-Gene_sets_of_Figure_3-SmCCNet_informed_by_BMI
Caption: Click here for additional data file
Genes (206): CRADD, CNTN3, DOK5, CNPY1, ITGAE, ACAN, OCM, ANAPC4, ESYT2, MYO3B, PPM1L, FLVCR2, MYRF, CACNA1I, DLC1, JAK3, FLI1, CUBN, KIF26A, NRXN1, SIRAL2, OSBPL5, PXYLP1, ZBTB20, IL17A, TMEM178B, CACNA1B, MCPH1, COLGALT2, AK4, PTPN5, METTL22, CAMK1D, S1PR1, GPATCH2L, CCND2, HDHD3, CLUL1, CACNG4, RCSD1, NELL1, STK11, SLC43A2, WDR64, ELFN1, CFAP95, GLDC, ADGRL3, ZNF385D, CHD2, GFRA1, GRIK2, BBS9, KCNAB1, SLC22A10, PRR5-ARHGAP8, DRICH1, UNC13A, ARHGAP24, MPPED1, FRMD6, ST14, BAHD1, ABLIM2, CPNE3, MGAT1, KCNH7, ONECUT3, CNGB1, RTN4RL1, POU2F1, KMO, GAS6, TUBA1C, EGFLAM, SLC2A6, TNS3, SLC5A11, CRTAC1, CEP19, SLC37A4, IL1RAP, LIPC, EPSTI1, DNHD1, MELTF, TENM4, HS1BP3, ZSWIM9, HMCN2, AKT1, TBC1D22A, ADGB, JUP, MRPS22, NPAS3, AIG1, CD226, DNAAF4, MEGF6, ATXN1, GRK5, CAPN14, CRYM, DNAH17, LBH, C2CD2, NR1D1, MPND, ADAMTS12, DENND1A, PRDM16, PITPNC1, TSPAN18, EVC, ERC1, TCEA2, TEKT5, RFNG, GYS1, EDIL3, SSUH2, SYT7, RP1L1, CNTNAP4, PARD3B, LAMA1, CEP104, SORCS2, CLEC11A, ZBTB46, SIAH3, FTO, NIPA1, PRKAR1B, ZNF114, MACF1, PITPNA, RBFOX3, KIAA1549, GSTM5, RNF126, KLK5, RAI14, GRIK4, PLCL2, FGF1, CAPN5, TRPV4, CD22, RGL1, CA5A, AEBP2, HDAC9, SEPTIN9, LHPP, OPCML, RFLNA, PPP2R2B, SMAD9, PTPRQ, TNIP3, NETO1, PREX2, CFAP20DC, ZC3H4, TCERG1L, NELFA, ZNF516, AFG1L, SMAP2, NXN, DOCK4, SHD, NDRG2, IQGAP2, DNAJC5B, PLCG2, MAML3, SPNS3, AIM2, TNFRSF10D, RCN1, TEAD1, SLAMF1, SLC38A8, TMEM132B, SH3PXD2B, FUT3, SHLD1, CREB3L2, SIM2, LMO1, BPI, GUCA1A, CCDC183, CDCP1, ARHGEF28, ANO2, SRC, GRHL3, MUC5AC, TMEM154, POLR2A, IGFBP4, SLC6A7

Column: DataSheet2.XLSX-Gene_sets_of_Figure_7-Cluster_1
Caption: Click here for additional data file
Genes (50): AFAP1L2, CPNE3, SHLD1, PPM1L, SLAMF1, ZC3H4, CEP104, CD226, KMO, TENM4, ZSWIM9, ITGA1, EDARADD, PLCL2, CAB39, ZNF516, CAPN14, KCNAB1, SLC38A8, COL13A1, TEAD1, MORN5, RCSD1, CREG1, TMEM178B, GRHL3, PXYLP1, MIGA1, WNT5B, PRKAR1B, ADGRL3, ARHGAP8, LMO2, NDRG2, MPND, DRICH1, RFLNA, DNAJC5B, MACF1, NPAS3, LIPC, CLEC11A, EGFLAM, CACNA1B, FRMD6, RASGRP1, KLK5, GRIK4, RP1L1, TMEM154

Column: DataSheet2.XLSX-Gene_sets_of_Figure_7-Cluster_2
Caption: Click here for additional data file
Genes (84): PRDM16, CAPN14, PLCL2, AK4, CACNA1I, POU2F1, CARD8, SLC38A8, FTO, CEP104, RGL1, STK11, EGFLAM, NGFR, CCKBR, RBFOX3, CRYM, DOK5, CACNA1B, GAS6, MORN5, ZNF516, MPND, PITPNA, GMNC, TBC1D22A, GSTM5, DNAJC5B, CA5A, FUT3, RP1L1, CNTN3, IGFBP4, CAB39, CCDC183, WNT5B, OCM, JAK3, LMO1, TMEM258, LMO2, CHD2, ITGAL, STAB2, SLC9A9, FRMD6, KCNH7, CEP19, STX8, NDRG2, CNTNAP4, NELFA, SLAMF1, EDARADD, GLDC, NPAS3, ADGRL3, ZNF474, LAIR2, GYS1, MGAT1, KLK5, NMRK2, SPNS3, TMEM154, LAMA1, ATF7IP2, TCEA2, LIPC, MUC5AC, SIRAL2, SYT7, TNIP3, EPS8L3, LMTK1, TRPV4, APP, PXYLP1, DLC1, OPTN, FLVCR2, CREG1, ZSWIM9, AKT1

Column: DataSheet2.XLSX-Gene_sets_of_Figure_7-Cluster_3
Caption: Click here for additional data file
Genes (88): CNGB1, PTPRQ, NBEA, ZSWIM9, RAI14, DNAAF4, MPND, IQGAP2, EGFLAM, GPATCH2L, MIGA1, OSBPL10, FLVCR2, C2CD2, KCNH7, NELL1, GAS6, CLEC11A, SLC38A8, MAML3, EDIL3, ZC3H4, GSTM5, ABLIM2, RASGRP1, MACF1, DOK5, RFLNA, ANO2, ITGAL, LMO1, CAMK1D, CNPY1, CACNA1B, WNT5B, KCNAB1, CNTNAP4, MTRR, DRICH1, NPAS3, RCSD1, DNAJC5B, SLC43A2, IL17A, GRHL3, TSPAN18, POU2F1, SLC2A6, SLC5A11, CACNA1I, AKT1, COL13A1, EDARADD, ZBTB16, KLK5, EPS8L3, NDRG2, NGFR, TMEM258, SRC, PRDM16, NRXN1, CD226, RFNG, ATF7IP2, HMCN2, SPTBN4, MGAT5B, GLDC, OPTN, SHD, NXPH1, RP1L1, PRKAR1B, ADGB, ZC3H3, CEP19, ZBTB46, CDCP1, MYRF, CNTN3, TCEA2, DPP6, SORCS2, SIRAL2, FRMD6, TRPV4, STK11

Column: DataSheet2.XLSX-Gene_sets_of_Figure_7-Cluster_4
Caption: Click here for additional data file
Genes (69): GSTM5, DNAH17, SLC13A3, TMEM258, DPP6, HERC3, SLC43A2, SPNS3, ANGPT2, ADAMTS12, TCERG1L, CDCP1, CFAP95, NELFA, ZNF114, CREG1, ROBO2, CNTN3, AKT1, PITPNC1, ARHGAP8, RGL1, GRHL3, MEGF6, TMEM217, NXPH1, JAK3, PRDM16, PLCG2, ZBTB46, KIF26A, LAIR2, CAPN5, SLC22A10, GLDC, OCM, ZBTB20, PRR5-ARHGAP8, CRADD, SSPN, SPTBN4, SHD, RAB11FIP1, POU2F1, C2CD2, TNS3, ITGAE, NR1D1, ZNF385D, TIAM2, THSD4, EVC, ABR, SSUH2, ERC1, ADGB, EDIL3, CACNA1B, GAS6, MIGA1, MPPED1, NPAS3, MACF1, SIAH3, SLC38A8, NELL1, ONECUT3, RAI14, LMTK1

Column: DataSheet2.XLSX-Gene_sets_of_Figure_7-Cluster_5
Caption: Click here for additional data file
Genes (85): RNF126, CLEC11A, CAB39, PXYLP1, DNHD1, OPTN, NRXN1, KLK5, OSBPL5, DNAAF4, TNIP3, RASGRP1, LMTK1, ZNF385D, FLVCR2, CFAP95, GSTM5, TBC1D22A, CD22, ITGA1, LMO2, MIGA1, SLC37A4, APOBEC3A, STK11, MCPH1, LMO1, DOCK4, ARHGEF28, GRK5, ABLIM2, OCM, CARD8, SSPN, SYT7, TSPAN18, PRDM16, JUP, DRICH1, SMAD9, RFLNA, EPS8L3, DNAJC5B, PPM1L, SIM2, RCSD1, SHD, RTN4RL1, EPSTI1, MRPS22, NELFA, TMEM154, ABR, CLUL1, FTO, DOK5, FRMD6, PRKAR1B, PSD4, OTUB2, OPCML, CEP19, APP, ITGAE, STAB2, MAML3, EDIL3, MYO3B, RAB31, DENND1A, ATF7IP2, NBEA, GLDC, MPPED1, NETO1, TMEM258, CREB3L2, NIPA1, EDARADD, COL13A1, MACF1, ADGB, NR1D1, CCDC183, ZSWIM9
